Gene lists read by software from the paper's tables and supplementary files (Rummagene). Names were converted to human gene symbols, whatever the organism studied; row order is not kept.

Genes (8): FOXE1, TBX1, URB1, KAT6B, SALL1, GNAS, CDC42, DYRK1A
Column: fendo-16-1592655.nxml-Table_3-Syndrome

Paper: PMC12371337
